Source: Rummagene, which extracts columns of genes from supplementary tables. Genes are given as human symbols even where the study used another organism, and not in the table's order.

Genes (12): SERPINA5, SERPINB1, SERPINB10, SERPINB12, SERPINB13, SERPINB2, SERPINB3, SERPINB4, SERPINB6, SERPINB9, SERPINC1, SERPINE1
Column: 41372_2008_Article_BFjp2008150.nxml--Unnamed_0
Caption: Most pulmonary diseases are associated with an imbalance between peptidase and peptidase inhibitor activity (**Table 1**)  Serpins and their proposed functions in the lungSERPINA1α1-antitrypsinSERPINA5 Peptidase C inhibitorSERPINC1 Antithrombin IIISERPINE1 Plasminogen activator inhibitor-1SERPINB1SERPINB2 Plasminogen activator inhibitor-2SERPINB3SERPINB4SERPINB6SERPINB9SERPINB10SERPINB12SERPINB13

Paper: PMC7104463
